Paper: PMC11141928
Gene lists read by software from the paper's tables and supplementary files (Rummagene). Names were converted to human gene symbols, whatever the organism studied; row order is not kept.

Column: jciinsight-9-172152-s038.xlsx-Table_S1-Supplemental_Table_S1_Gene_list_containing_known_hypertension_genes_gathered_from_hypertension_GWAS
Genes (67): CFI, ACTG2, AK1, ALDH2, TMEM237, ABCB11, AP5B1, ADAT2, APBB1IP, ATP1B1, ATOX1, ATP2B1, ADARB2, PITX3, ARHGAP24, ATP2B3, PTGDR, AGL, ADD2, ALX4, ACOX1, ADD1, ABCG2, ALDH18A1, ANKRD17, FGFR3, AGTR1, ARHGAP42, ADCY3, SLC9A1, ASIC3, CFH, CD46, ARL6, ATP1A1, ADH1C, ADM, ABCD3, NPPA, HMCN1, ADAMTS7, GBE1, ADAMTS8, WDR19, ASMT, ADAMTSL4, RHOA, ARHGAP12, ARVCF, ANLN, AGAP1, AMT, FOXE3, AGT, ACE, ALMS1, NPR1, ADRB1, APOA5, ABHD17C, CORIN, ALDH1A2, ALK, ACTA2, ARHGAP31, ADRA1D, APOH

Column: jciinsight-9-172152-s038.xlsx-Table_S1-Unnamed_1
Genes (75): LDAH, CCL20, CACNA2D4, CLCN6, CDC42BPA, CDKN2B, C1GALT1, CEP164, CBLN2, DSTYK, CCNE1, NPR3, BLK, CACNA2D2, BDNF, P2RY12, CCDC28B, BMPR1B, BUD13, CAMKV, CD96, CLDN16, CD46, BRCC3, BAG6, CD34, CDH19, C11orf97, ARHGAP31, CACNA1D, SCN5A, CFI, CASZ1, CEP68, CFHR3, CACNA1S, BCL7B, CCDC141, CALCRL, CAPN10, PRRC2A, CRELD1, ARL6, CABCOCO1, BMPR2, ABCG2, CFH, CAV3, CFDP1, CACNB2, ABCD3, CACNG5, CLEC3A, CAPZA1, ECRG4, HOXD13, NFIA, CEP83, EGLN1, NPPB, CAMK4, CC2D2A, CLCNKB, CHIC2, BORCS7, CARS2, CDH13, CEP19, CELA2A, CLEC12B, SPINDOC, CFHR1, ATXN2, CDK6, PPARG

Column: jciinsight-9-172152-s038.xlsx-Table_S1-Unnamed_2
Genes (80): COL21A1, DRD3, CYP11B1, COL4A4, HSD11B1, CUL3, DDAH1, CYP4A11, DNAAF1, WFS1, ARCN1, CYP21A2, CNTN4, DNAJC21, CRELD1, GJA4, CSMD1, CALCRL, EBF1, DNM3, DOCK6, MYL3, PRDM16, SLC25A26, ECE1, CRK, CYB5B, CYP1A1, DNAJB6, CTH, CPLX3, SELE, COL4A3, CYP17A1, COLEC10, CRACR2B, PSG1, SDHA, SCN5A, INTS11, SDHB, COX16, DEFA6, CORIN, DMRTA1, DAPK1, COX20, CPS1, FOXE3, CYP11B2, EDN3, EDN1, CRIP3, TNNT2, COL5A2, DRD5, DGUOK, EIF4H, EFEMP2, CTNNB1, DDAH2, CPEB4, CPOX, LMNA, DOT1L, CRTAP, CSK, KCNH1, KIF1B, CNNM2, CYP1A2, CMIP, DSTYK, CNTNAP5, EHBP1L1, SLC49A4, MYOZ2, EGLN1, ADAMTSL4, CUBN

Column: jciinsight-9-172152-s038.xlsx-Table_S1-Unnamed_3
Genes (80): EMILIN1, AGL, COX20, RGS2, EOGT, FCGR2A, GPAT2, FRY, MYOC, F5, ESR1, ESRRG, TASOR, GCKR, EYA4, FERMT2, ENG, GMDS, FGF14, FGA, ENPEP, FAM185A, GBE1, GABBR2, FOSL2, EPHX1, LMNA, FGGY, EVX1, FBN2, FOXP2, GBA1, ERP44, FOXE3, ELN, GPATCH2, SLC6A9, FN1, FUT4, FBN1, GLB1, GNAS, CFHR1, SLC2A2, EXOC4, GATA2, GJA4, FER1L5, FSTL4, FBXO15, PPARG, EQTN, FGF5, DRD3, FGFR3, ABCG2, FASTKD2, ENPP2, FMO3, FNDC1, GOSR2, GHRL, FHIT, SATB2, FBXL13, FBXL19, GALNT3, FES, TOGARAM2, HMCN1, FURIN, CFHR3, FIGN, ENPP7, FBLN5, GATA4, GATA6, FGF2, CFI, GJA1

Column: jciinsight-9-172152-s038.xlsx-Table_S1-Unnamed_4
Genes (67): GBE1, SELP, IFT43, HTR2B, GPATCH2L, HMCN1, REN, HSPA1A, EGLN1, HSD3B2, HOXC6, HRAS, IGSF5, CLDN16, SEC61A1, GPD2, HADHA, NOTCH2, HSPA1L, HIPK2, HHAT, GUCY1A1, SLC6A19, HOXC4, GPC6, USF1, HLA-DQB1, HRH1, GTF2B, HSD11B2, HECTD4, HSD17B1, HJV, GPR39, CFHR3, NFU1, HSD11B1, CFHR1, YY1AP1, H4C3, MYOC, HSPB7, IGF2BP2, IDI2, MTR, GALNT3, HSD3B1, GRB10, HSPA1B, HFE, IGFBP3, SUCNR1, HOXD13, HTT, CACNA1S, LARS2, GRK4, GPR83, HOXC5, SLC30A10, CFH, GRAMD1B, IDUA, GRK6, HDAC9, GUCY1B1, H1-6

Column: jciinsight-9-172152-s038.xlsx-Table_S1-Unnamed_5
Genes (53): LIMK1, ITPR1, LEPR, KLHL32, JAG1, KAT2B, LARGE1, KLHL29, ISG20, KCNH1, FASTKD2, KIAA0753, NPHP1, SLC9A1, KLKB1, JCAD, TGFB2, ITGA11, VEGFC, LARS2, KDM4A, KNG1, TMEM237, KCNJ5, KIF1B, KCNQ1, PUM3, KCNK3, KERA, KCNH2, MYOC, LIPT1, IQSEC3, IRS1, L3MBTL4, LHFPL2, LMNA, KYNU, INVS, IL1A, KCNJ10, KCNMA1, KCNS3, JAKMIP1, KCNN3, KAT5, KCNH4, HTT, CAV3, KLHL3, FN1, KCNK5, KCNJ1

Column: jciinsight-9-172152-s038.xlsx-Table_S1-Unnamed_8
Genes (77): NEDD4L, MTAP, METTL21A, NR2F2, MSL3B, NFIA, NGFR, MYOC, MN1, NOX4, NF1, MTCP1, KIF1B, MTHFR, NCR3LG1, OGG1, MTR, OPCML, NPNT, NDUFA10, MYOZ2, MSRA, HADHA, NEDD8, NXN, MMACHC, NT5C2, MGP, NKX2-6, MLXIPL, NOS3, NAGLU, MRAS, SLC8A1, NFAT5, MYCN, MUC22, NEUROD1, NPPA, CRTAP, NELFCD, MYEOV, MOB3B, OPRM1, NFU1, NPHS2, NKX2-5, OGDH, NPPB, MOV10, CC2D2A, MYO1D, MYO6, MUC1, LEPR, MYL3, SLC9B2, MRC2, CAPN10, NPR3, WDR19, GUCY1A1, MYO16, NR3C2, NR0B2, NADK, NPHP1, NUCB2, SLC9A1, MPI, MKLN1, CEP19, NOTCH2, MYCBP2, GLB1, DGUOK, NPR1

Column: jciinsight-9-172152-s038.xlsx-Table_S1-Unnamed_9
Genes (77): PLEKHG1, PPP2R5E, PRRX1, ABCD3, NPHS2, CLDN16, PLCB1, POC5, PCP4, OR52K1, PLEKHJ1, NPPA, PRKD3, PF4, CORIN, KCNK3, PARP14, PRDM11, PMS1, PPOX, PPL, PIK3CG, PC, PRKG2, PKD2, PDE11A, PRKCE, SDHA, PALLD, CACNA1D, PREX1, PLPP3, PAX2, PDGFRA, PARVB, PAX5, PHACTR1, PFKFB3, PRDM8, POC1B, CUL3, PCNX3, PDE3A, PIK3AP1, PIK3C2A, PPARG, LARS2, PPP3CA, PIGM, DGUOK, P2RY12, SDHC, OVCH2, EGLN1, PDE5A, PDE1A, PDXK, ZNF687, PLEKHH2, PRDM6, BMPR2, PITX2, PROC, SDHB, PRKCA, POMC, PKHD1, CPS1, PLEKHA7, PLCE1, PDE10A, PKD1L1, PLCD3, PRDM16, PIBF1, PGR, PLCXD3

Column: jciinsight-9-172152-s038.xlsx-Table_S1-Unnamed_10
Genes (58): RYK, F5, SDHB, ARL6, PTPN4, RSPO3, S100A1, RHOA, RUNX1, SAMD4A, SDHD, RELA, SLC49A4, SAYSD1, SCN4B, PTCD3, OBI1, PTGFR, SCNN1B, RHO, SDHA, PRPF31, RGS5, RNF213, SENP2, SELP, RGS2, SATB2, SEC61A1, SCN5A, RASGRF2, REN, RANBP3L, SELE, RNASEH2C, SELENON, SDCCAG8, PTPN11, CACNA1D, SCNN1G, RAB31, RET, RBPJ, PTPN22, RFC2, PYY, SCN2B, RD3, SCNN1D, SCAI, SDHC, RAMP1, RGS21, TNNT2, SDHAF2, RPS6KA2, SLC25A26, SDC3

Column: jciinsight-9-172152-s038.xlsx-Table_S1-Unnamed_11
Genes (85): TFAP2D, SH3TC2, SLC2A2, SLC12A3, SH2B3, SLC6A19, SLC20A2, SUGCT, TBX5, TCF7L1, AGT, KCNK3, SLC2A10, SFRP5, STRA6, TENM3, SMARCAL1, SLC6A20, SLC39A12, SV2C, HOXD13, SIPA1, SYNRG, SLC8A1, SLC34A1, SYNE1, SLC12A9, SLC17A2, SUCNR1, SPATS2L, SMAD3, SIPA1L2, TENM4, SLIT1, ST7L, TBX3, SMAD1, SYNJ2BP, SLC6A9, SNX31, SLC24A3, TLR5, SLC25A26, SLC4A5, SDC3, SMARCC1, SPRY2, SLC9A9, SFTPB, EGLN1, CD96, WDR19, SOX6, SLC16A1, KCNN3, SFR1, STK39, SSPN, TAF1C, NPHP1, TBX2, SF3A3, NPHS2, SMAD6, TBL2, ST6GAL1, SGCZ, SLC4A7, SLC2A4, SLC35F1, TBX1, TBC1D7, SLC39A8, STAR, SULT1C3, TGFB2, SLC12A1, KCNJ10, SLC9A1, DSTYK, NR0B2, TGFBR1, SLC14A2, STK32B, SLC30A10

Column: jciinsight-9-172152-s038.xlsx-Table_S1-Unnamed_12
Genes (81): WNK4, YY1AP1, WWTR1, WLS, THADA, UGP2, TM9SF2, ABCG2, ULK3, YEATS4, YAP1, ACTG2, ZIC3, WFS1, TGFBR2, WNT3A, CACNA1S, TNXB, TRAPPC9, UMOD, VHL, THRB, VCL, TGM3, TMC7, VPS37A, VAV3, KCNH1, UBR3, TIAM1, TNS1, ZDHHC2, UBXN2B, EGLN1, TRIB1, UCP1, TP53, TLR1, VEGFC, TTYH2, GALNT17, XDH, ADAMTSL4, VAC14, TGFBRAP1, TLR5, WDR19, TTC6, SLC6A20, WNK1, TMEM178A, WFDC1, USF1, NEMP2, F5, MYOC, TLR6, ZBTB21, CORIN, ULK4, UBE3C, TRHDE, ZFAT, TRPM8, THBS2, VAT1L, TNR, TNFRSF1B, UVSSA, PROC, TRH, TMEM127, TMEM161B, ARHGAP42, FMO3, TRPC6, XRCC4, TNNT2, TMEM237, SCN5A, XRCC6

Column: jciinsight-9-172152-s038.xlsx-Table_S1-Unnamed_13
Genes (9): ZNF536, ZPR1, ZNF318, ZNF638, SLC30A10, ZNF652, ZNF831, ZSWIM7, ZNF687
